Paper: PMC3720734
Gene lists read by software from the paper's tables and supplementary files (Rummagene). Names were converted to human gene symbols, whatever the organism studied; row order is not kept.

Column: pone.0068340.s005.xlsx-Index-Gene
Caption: Figure 4 shows the HCL analysis results which are provided as MS Excel file (**file S5**)  Hierarchical cluster analysis of protein profiles. (XLSX)  Click here for additional data file
Genes (235): AARS2, ABCB10, ABCB6, ABCB7, ABHD10, ACAA2, ACAD11, ACAD9, ACADM, ACADSB, ACADVL, ACAT1, ACLY, ACO2, ACOT13, ACOX1, ACSF2, ACSF3, ACSL1, ACSL3, AFG3L2, AGK, AGPS, AIFM1, AKR7A2, ALDH18A1, ALDH1B1, ALDH2, ALDH4A1, ALDH5A1, ALDH7A1, ALDOA, ATAD1, ATIC, ATP1A1, ATP5F1B, ATP5MF, ATP5MK, ATP5PB, ATP6V1E1, BAX, BCKDHA, BCKDHB, BCS1L, CARS2, CCT2, CHCHD3, CKB, CKMT1A, CLTC, COX4I1, COX5A, COX5B, COX6B1, COX6C, COX7A2, CPOX, CS, CSDE1, CTSD, CYB5B, CYB5R1, CYCS, DAP3, DBT, DCXR, DHTKD1, DHX30, DLST, DNAJA3, DNAJC11, DTD1, ECI2, ELAC2, FASN, FASTKD4, FH, FKBP8, GATD3, GFM1, GFM2, GK, GLS, GPI, GRPEL1, GTPBP3, HADH, HADHA, HDHD5, HEBP1, HIBCH, HINT2, HK1, HMGCS1, HSD17B10, HSD17B8, HSPA1A, HSPA8, HSPA9, HSPD1, HSPE1, IDH2, IDH3B, IMMT, KARS1, L2HGDH, LACTB2, LAP3, LETM1, LONP2, LRRC59, MAOA, MARCHF5, ME2, MFN2, MIA3, MIPEP, MMUT, MPC2, MRPL1, MRPL14, MRPL17, MRPL18, MRPL19, MRPL2, MRPL21, MRPL22, MRPL23, MRPL37, MRPL43, MRPL45, MRPL48, MRPL49, MRPL53, MRPL58, MRPS15, MRPS2, MRPS21, MRPS22, MRPS23, MRPS25, MRPS26, MRPS27, MRPS34, MRPS35, MRPS7, MRPS9, MT-CO2, MT-ND5, MTARC1, MTCH1, MTERF3, MTHFD1L, MTIF2, MTX2, NAXE, NDUFA10, NDUFA11, NDUFA12, NDUFA5, NDUFA9, NDUFAF3, NDUFAF4, NDUFB10, NDUFB4, NDUFB9, NDUFC2, NDUFS1, NDUFS5, NDUFS7, NDUFV3, NFS1, NIPSNAP1, NIPSNAP3A, NLN, NT5C1B, OAT, P4HA1, PCCB, PDPR, PGK1, PHB2, PITRM1, PMPCA, PMPCB, POLDIP2, PPIF, PPOX, PPP2R1A, PRDX1, PRDX2, PRORP, PSMA7, PTGES2, PTGR3, PUS1, RAB1B, RHOT1, RHOT2, RMDN3, ROMO1, RPS15A, SARS2, SCP2, SDHA, SFXN1, SHMT2, SLC25A13, SLC25A22, SLC25A3, SLC25A4, SLC25A5, SLC25A6, SLIRP, SND1, SSBP1, SUCLA2, SUPV3L1, TACO1, TARS2, TCP1, TFRC, TIMMDC1, TMEM14C, TMEM205, TMEM256, TOMM70, TPI1, TRNT1, TSFM, TXNRD2, UQCRQ, VDAC1, VDAC3, YME1L1

Column: pone.0068340.s003.xlsx-Protein_Profiles-Gene_symbol
Caption: The protein profiles dataset is provided as **file S3**  Complexome profiling dataset. (XLSX)  Click here for additional data file
Genes (499): AAAS, AARS2, ABCB1, ABCB10, ABCB6, ABCB7, ABCC1, ABHD10, ACAA2, ACAD11, ACAD9, ACADM, ACADSB, ACADVL, ACAT1, ACLY, ACO2, ACOT13, ACOX1, ACSF2, ACSF3, ACSL1, ACSL3, ACTB, ACTG1, ACTR1A, ACTR3, AFG3L2, AGK, AGPS, AHCYL1, AIFM1, AIMP2, AKR7A2, ALDH18A1, ALDH1B1, ALDH2, ALDH4A1, ALDH5A1, ALDH7A1, ALDH9A1, ALDOA, ANXA2, ANXA5, ANXA6, APMAP, ARL6IP5, ARMC10, ASAH1, ATAD1, ATIC, ATP11C, ATP13A1, ATP1A1, ATP2A2, ATP2B1, ATP5F1B, ATP5MF, ATP5MF-PTCD1, ATP5MK, ATP5PB, ATP6AP1, ATP6AP2, ATP6V0A2, ATP6V0E1, ATP6V1E1, BAX, BCAP31, BCKDHA, BCKDHB, BCS1L, BLOC1S5, BRI3BP, CA2, CALR, CALU, CAND1, CAPZB, CARS2, CCT2, CCT8, CD276, CD81, CDH2, CDK5RAP3, CHCHD3, CKB, CKMT1A, CLPTM1, CLPTM1L, CLTC, CNNM3, CNP, COLGALT1, COMT, CORO1C, COX4I1, COX5A, COX5B, COX6B1, COX6C, COX7A2, CPOX, CROT, CS, CSDE1, CTAGE4, CTNNB1, CTSD, CYB5B, CYB5R1, CYCS, CYP51A1, DAD1, DAP3, DBT, DCTN2, DCXR, DDOST, DDRGK1, DDX17, DDX21, DDX3X, DDX5, DHCR7, DHRS7, DHRS7B, DHTKD1, DHX30, DLST, DNAJA3, DNAJC11, DPM1, DRG1, DSG2, DTD1, DYNC1H1, EBP, ECI2, EEA1, EEF1A1, EEF1D, EEF1G, EIF3B, EIF3I, EIF3L, EIF4A1, ELAC2, EMC1, EMC4, EMC7, ENPEP, EPB41L3, ERAL1, ERLIN1, ERO1A, ERP29, ERP44, EXD2, EZR, FAF2, FAM3C, FAR2, FASN, FASTKD2, FASTKD4, FDFT1, FH, FKBP8, FLNA, FLNB, FLOT2, G3BP1, GAA, GALNT2, GANAB, GAPDH, GATD3, GBA1, GDI2, GFM1, GFM2, GGH, GK, GLG1, GLS, GNAI3, GNB1, GNG12, GNPAT, GOLGB1, GPHRA, GPI, GRPEL1, GTPBP3, HACL2, HADH, HADHA, HDHD5, HDLBP, HEBP1, HIBCH, HINT2, HK1, HLA-A, HMGCS1, HNRNPA1, HNRNPA2B1, HNRNPD, HNRNPF, HNRNPL, HNRNPR, HPRT1, HSD17B10, HSD17B11, HSD17B12, HSD17B8, HSP90AA1, HSP90AB1, HSPA1A, HSPA4, HSPA5, HSPA8, HSPA9, HSPD1, HSPE1, IDH2, IDH3B, IGF1R, IGF2BP1, IMMT, IPO5, IQGAP1, IRS4, ITGA1, ITGA2, ITGA5, ITPR1, ITPR2, ITPR3, JAGN1, JUP, KARS1, KIDINS220, KPNB1, KRT1, KRT10, KRT19, KRT2, KRT5, KRT6A, KRT6B, KRT9, L2HGDH, LACTB2, LAMB1, LAMC1, LAMTOR2, LAP3, LARS1, LBR, LCLAT1, LETM1, LGALS3BP, LMNB1, LNPEP, LONP2, LRRC59, LSS, LTA4H, MACF1, MAN2A1, MAOA, MARCHF5, MARCKS, MCU, ME2, MFN2, MIA3, MIF, MIPEP, MMUT, MPC2, MRPL1, MRPL14, MRPL17, MRPL18, MRPL19, MRPL2, MRPL21, MRPL22, MRPL23, MRPL37, MRPL43, MRPL45, MRPL48, MRPL49, MRPL53, MRPL58, MRPS15, MRPS2, MRPS21, MRPS22, MRPS23, MRPS25, MRPS26, MRPS27, MRPS34, MRPS35, MRPS7, MRPS9, MSMO1, MT-CO2, MT-ND5, MTARC1, MTCH1, MTDH, MTERF3, MTHFD1L, MTIF2, MTX2, MYH9, NAXE, NBAS, NCSTN, NDUFA10, NDUFA11, NDUFA12, NDUFA5, NDUFA9, NDUFAF3, NDUFAF4, NDUFB10, NDUFB9, NDUFC2, NDUFS1, NDUFS7, NDUFV3, NECTIN2, NFS1, NIPSNAP1, NIPSNAP3A, NLN, NT5C1B, NT5DC2, NT5DC3, NUCB1, NUMA1, NUP205, OAT, OSBPL8, P4HA1, P4HA2, PA2G4, PABPC1, PCBP2, PCCB, PCYOX1, PDCD6IP, PDE12, PDIA3, PDPR, PGD, PGK1, PGRMC1, PGRMC2, PHB2, PHGDH, PIGK, PIGS, PITRM1, PLOD1, PLS3, PMPCA, PMPCB, POLDIP2, PPIF, PPOX, PPP2R1A, PPT1, PRDX1, PRDX2, PRKAR2A, PRORP, PSMA7, PSMB3, PSMB4, PSMB5, PSMD1, PTGES2, PTGR3, PUS1, PYCR2, RAB10, RAB18, RAB1A, RAB1B, RAB2A, RAB7A, RAB8A, RACK1, RALA, RAP1A, REEP5, RER1, RHOT1, RHOT2, RMDN3, ROMO1, RPL10A, RPL13, RPL15, RPL18, RPL26, RPL27A, RPL7, RPN1, RPS15A, RPS24, RPS6, RRBP1, RUVBL2, SACM1L, SARS2, SCARB1, SCFD1, SCFD2, SCP2, SDHA, SEC11A, SEC22B, SEC23A, SEC24C, SEC61A1, SEC61B, SEC62, SEC63, SERPINH1, SFXN1, SHMT2, SLC12A2, SLC16A1, SLC1A5, SLC25A13, SLC25A22, SLC25A3, SLC25A4, SLC25A5, SLC25A6, SLC27A4, SLC37A4, SLC3A2, SLIRP, SND1, SPCS3, SPTAN1, SPTBN1, SRPRA, SSBP1, SSR1, SUCLA2, SUPV3L1, SURF4, SYNCRIP, TACO1, TARS2, TCP1, TFRC, TIMMDC1, TM9SF3, TM9SF4, TMEM14C, TMEM205, TMEM256, TMEM65, TMTC3, TMX3, TOMM70, TOR1A, TOR1AIP1, TPI1, TRABD, TRNT1, TSFM, TUBA1C, TUBB4B, TXNRD2, UBXN4, UFL1, UFSP2, UGGT1, UQCRQ, VDAC1, VDAC3, VIM, XRCC5, YES1, YME1L1, YWHAG
